Paper: PMC8861377
Gene lists read by software from the paper's tables and supplementary files (Rummagene). Names were converted to human gene symbols, whatever the organism studied; row order is not kept.

Column: Table_2.docx-0-Gene
Caption: core tumor gene list by WES, PTEN-FAS fusion was detected by RNA sequencing ( **Supplementary Table 2**)  Click here for additional data file
Genes (22): ATP1A4 BMP2K CCNL2 CSF1R DGKI FBXO15 FKRP FYB2 FYCO1 GC GPRC5D MMAA PDGFRB PHLPP1 PRDM9 PRPS1L1 SCN5A SLC44A5 STRADB VILL ZNF638 ZNF768

Column: fonc-12-800484.nxml--Gene
Caption: (percentile < 80%, TMB-L), and microsatellite instability (MSI) is microsatellite stable (MSS) ( Supplementary **Table 1**)  Personalized neo-epitope vaccine peptides and predicted HLA bindingCSF1RGPRC5DPHLPP1SLC44A5VILLPTEN-FAS
Genes (5): CSF1R GPRC5D PHLPP1 SLC44A5 VILL
